Paper: PMC6428035
Source: Rummagene, which extracts columns of genes from supplementary tables. Genes are given as human symbols even where the study used another organism, and not in the table's order.

Column: Tables_2-4.docx-1-Gene
Caption: for each potentially actionable finding and the results are presented in Table 2 and **Supplementary Tables S2–S4**  Click here for additional data file
Genes (22): ABCB1, ADRB2, CFTR, COMT, CYP2B6, CYP2C19, CYP2C8, CYP2D6, CYP3A5, CYP4F2, F5, GSTP1, HMGCR, IFNL3, MTHFR, NAT2, NQO1, SLCO1B1, TYMS, UGT1A1, VDR, VKORC1

Column: Tables_2-4.docx-2-Gene
Caption: for each potentially actionable finding and the results are presented in Table 2 and **Supplementary Tables S2–S4**  Click here for additional data file
Genes (36): ABCB1, ABCC4, ABCG2, ADD1, ADORA2A, ANKK1, ATIC, CBR3, CES1, COMT, COQ2, CRHR1, CYP2B6, DRD2, EGF, EPHX1, ERCC1, FCGR3A, FKBP5, GNB3, GRIK4, HTR2A, HTR2C, ITPA, MTRR, OPRM1, SCN1A, SLC28A3, SLC47A2, SOD2, TP53, UGT1A4, UGT2B10, UGT2B15, UMPS, XRCC1

Column: Table_6.xlsx-Sheet1-Unnamed_4
Caption: to be highly pathogenic based on their functional impact, of which 177 were novel (**Supplementary Table S6**)  Click here for additional data file
Genes (112): ABCA1, ABCB1, ABCB11, ABCB6, ABCC1, ABCC2, ABCC3, ABCC6, ABCC8, ABCC9, ABCG2, ACE, ADH1B, ADH5, AKAP9, ALB, ALDH1A2, ALDH2, ALDH4A1, ANKK1, ARSA, ARVCF, ATP7B, CACNA1C, CACNB2, CAT, CBR1, CDKN1C, CES1, CES2, CFTR, CHRNA2, CHST8, COL18A1, COMT, CRHR1, CTSK, CYB5R3, CYP1A1, CYP1A2, CYP1B1, CYP21A2, CYP27B1, CYP2E1, CYP2F1, CYP4F3, DPYD, EGF, EGFR, EPHX2, ERCC1, F5, FMO1, FMO2, FMO3, FMO4, FMO5, G6PD, GPX1, GPX4, GRK4, GSR, GSTK1, GSTM3, GSTP1, HMGCR, HSD11B2, IGF2R, MAOA, MGST2, MTRR, NAT1, NFE2L2, NHLRC1, NOS3, NPR1, NR1I3, PEAR1, PKD2, PNMT, PON2, POR, PSMB8, PTGIS, RYR1, SHBG, SLC10A1, SLC13A2, SLC15A1, SLC19A1, SLC22A12, SLC22A14, SLC22A3, SLC22A4, SLC22A6, SLC22A9, SLC29A1, SLC47A2, SLC6A3, SLC7A5, SLCO1A2, SLCO1B3, SPG7, SULF1, SULT1E1, TMEM43, UGT1A1, UGT1A8, UGT2B10, UGT2B28, UGT2B7, UMPS

Column: Table_1.XLSX-Supplementary_Table_S1-Supplementary_Table_S1_Pharmacogenetic_list
Caption: genes from PharmaADME (198 genes), PharmGKB (37 genes), and eMERGE-PGx (Sphinx) (25 genes) websites (**Supplementary Table S1**)  Click here for additional data file
Genes (291): ABCA1, ABCA4, ABCB1, ABCB11, ABCB4, ABCB6, ABCB7, ABCC1, ABCC11, ABCC2, ABCC3, ABCC4, ABCC6, ABCC8, ABCC9, ABCG1, ABCG2, ACE, ADD1, ADH1B, ADH1C, ADH4, ADH5, ADH7, ADORA2A, ADRB1, ADRB2, AHR, AKAP9, ALB, ALDH1A1, ALDH1A2, ALDH2, ALDH3A2, ALDH3B2, ALDH4A1, ALDH5A1, ALDH6A1, ALDH7A1, ALOX5, ANKK1, APOA1, APOA2, ARSA, ARVCF, ATIC, ATP7A, ATP7B, BDNF, CACNA1C, CACNA1S, CACNB2, CAT, CBR1, CBR3, CDA, CDKN1C, CES1, CES2, CFTR, CHRNA2, CHST3, CHST6, CHST8, COL18A1, COMT, COQ2, CRHR1, CTSK, CYB5R3, CYP11A1, CYP11B1, CYP11B2, CYP17A1, CYP19A1, CYP1A1, CYP1A2, CYP1B1, CYP21A2, CYP24A1, CYP26A1, CYP27A1, CYP27B1, CYP2A13, CYP2A6, CYP2B6, CYP2C18, CYP2C19, CYP2C8, CYP2C9, CYP2D6, CYP2D7, CYP2E1, CYP2F1, CYP2J2, CYP2R1, CYP3A4, CYP3A43, CYP3A5, CYP3A7, CYP46A1, CYP4A11, CYP4B1, CYP4F12, CYP4F2, CYP4F3, CYP4Z1, CYP7A1, CYP7B1, DBH, DDO, DPYD, DRD1, DRD2, EGF, EGFR, EPHX1, EPHX2, ERCC1, ESR1, F5, FCGR3A, FKBP5, FMO1, FMO2, FMO3, FMO4, FMO5, G6PD, GCLC, GCLM, GLCCI1, GNB3, GPX1, GPX4, GRIK4, GRK4, GRK5, GSR, GSS, GSTA1, GSTA2, GSTA3, GSTK1, GSTM1, GSTM3, GSTM4, GSTO1, GSTO2, GSTP1, GSTT1, GSTT2, GSTZ1, HMGCR, HNF4A, HNMT, HSD11B1, HSD11B2, HTR2A, HTR2C, IAPP, IFNL3, IGF2R, ITPA, KCNH2, KCNJ11, LDLR, LTC4S, MAOA, MAOB, MAT1A, MGST2, MGST3, MPO, MTHFR, MTRR, NAT1, NAT2, NFE2L2, NHLRC1, NOS1, NOS3, NPPB, NPR1, NQO1, NR1I2, NR1I3, NR3C1, NR3C2, NTRK2, OPRM1, P2RY12, PEAR1, PKD2, PLG, PNMT, PON1, PON2, PON3, POR, PPARA, PPARD, PPARG, PSMB8, PTGIS, PTGS1, PTGS2, RYR1, SCN1A, SCN5A, SERPINA7, SHBG, SLC10A1, SLC10A2, SLC13A2, SLC15A1, SLC16A1, SLC19A1, SLC22A1, SLC22A11, SLC22A12, SLC22A14, SLC22A2, SLC22A3, SLC22A4, SLC22A5, SLC22A6, SLC22A9, SLC28A1, SLC28A2, SLC28A3, SLC29A1, SLC29A2, SLC2A4, SLC47A1, SLC47A2, SLC6A3, SLC6A4, SLC7A5, SLC7A7, SLCO1A2, SLCO1B1, SLCO1B3, SLCO1C1, SLCO2A1, SLCO2B1, SOD1, SOD2, SOD3, SPG7, SRD5A2, SULF1, SULT1A1, SULT1A3, SULT1C2, SULT1E1, SULT2A1, SULT2B1, SULT4A1, TAP1, TAP2, TBXAS1, TMEM43, TP53, TPMT, TSPO, TTR, TYMS, UGT1A1, UGT1A10, UGT1A3, UGT1A4, UGT1A5, UGT1A6, UGT1A7, UGT1A8, UGT1A9, UGT2B10, UGT2B15, UGT2B17, UGT2B28, UGT2B4, UGT2B7, UMPS, UNC93B1, UROC1, VDR, VKORC1, WHR1, XDH, XRCC1

Column: Table_5.xlsx-Sheet1-Unnamed_4
Caption: These included 131 novel variants- not previously reported in gnomAD, dbSNP or ClinVar database (**Supplementary Table S5**)  Click here for additional data file
Genes (76): ABCA1, ABCA4, ABCB1, ABCB4, ABCC1, ABCC2, ABCC3, ABCC6, ABCC8, ABCC9, ABCG2, ACE, ALDH1A2, ALDH3A2, ALDH5A1, ARSA, ARVCF, ATP7A, ATP7B, CACNA1C, CACNB2, CBR1, CES1, CES2, CHRNA2, CHST8, COQ2, CYP11A1, CYP1A1, CYP1A2, CYP24A1, CYP27A1, CYP2C8, CYP2R1, CYP4F12, CYP4F2, CYP7A1, CYP7B1, DPYD, F5, FMO3, FMO4, G6PD, ITPA, MAT1A, MPO, MTRR, NPR1, NR1I2, PEAR1, PKD2, PLG, POR, RYR1, SCN1A, SCN5A, SLC16A1, SLC19A1, SLC22A1, SLC22A11, SLC22A3, SLC22A4, SLC22A5, SLC29A2, SLC7A5, SLC7A7, SLCO2A1, SOD2, SULT1A1, SULT2B1, TBXAS1, TPMT, UMPS, VDR, XDH, XRCC1
